Paper: PMC8463976
Source: Rummagene, which extracts columns of genes from supplementary tables. Genes are given as human symbols even where the study used another organism, and not in the table's order.

Column: NRR-17-427.nxml--Neurologic_level_of_injury
Caption: **Table 1**  Baseline characteristics of the nine participants with chronic spinal cord injuryC6T1T11T12C7C5
Genes (5): C5, CD6, C7, CD2, C6
